Paper: PMC4756509
Gene lists read by software from the paper's tables and supplementary files (Rummagene). Names were converted to human gene symbols, whatever the organism studied; row order is not kept.

Column: 13058_2016_675_MOESM8_ESM.xlsx-Additional_file_8-Unnamed_3; 13058_2016_675_MOESM7_ESM.xlsx-Additional_file_7-Unnamed_3; 13058_2016_675_MOESM14_ESM.xlsx-Additional_file_14-Unnamed_3; 13058_2016_675_MOESM11_ESM.xlsx-Additional_file_11-Unnamed_3; 13058_2016_675_MOESM9_ESM.xlsx-Additional_file_9-Unnamed_3
Genes (41): CCND1 PTHLH PAX9 EBF1 ANKRD16 TERT ATXN7 RAB3C MDM4 RANBP1 SLC4A7 CCDC88C HNF4G LGR6 TOX3 PDE4D LSP1 PEX14 DNAJC1 CASP8 FGFR2 RAD51B TGFBR2 FOXQ1 TCF7L2 NTN4 CDYL2 FTO TET2 SSBP4 MAP3K1 ADAM29 ZMIZ1 BABAM1 CDCA7 CHST9 ZNF365 COX11 MRTFA ESR1 NRIP1

Column: 13058_2016_675_MOESM13_ESM.xlsx-Additional_file_13-Unnamed_3
Genes (43): CHST9 LSP1 RANBP1 MDM4 CCDC88C SLC4A7 TOX3 ESR1 EBF1 PAX9 LMTK2 ATXN7 RAD51B MAP3K1 TCF7L2 FOXQ1 TERT MRTFA PDE4D PTHLH NTN4 CDCA7 RAB3C TET2 FGFR2 DNAJC1 ADAM29 CCND1 FHIT SSBP4 LGR6 PEX14 CDYL2 FTO NRIP1 ZMIZ1 BABAM1 ZNF365 ANKRD16 COX11 CASP8 TGFBR2 HNF4G

Column: 13058_2016_Article_675.nxml--Locus
Caption: Of the 76 known common breast cancer susceptibility loci genotyped on the iCOGS array, 5**1**  Loci showing a significant association with ductal carcinoma in situ (DCIS) at P <0.00066FGFR2TOX3MAP3K1SLC4A75p12ATXN7SSBP4ZNF3652q35ESR1CCND1PTHLH8q24.21FTO
Genes (11): MAP3K1 ZNF365 FTO ATXN7 PTHLH CCND1 FGFR2 SLC4A7 SSBP4 TOX3 ESR1
